Paper: PMC10183461
Gene lists read by software from the paper's tables and supplementary files (Rummagene). Names were converted to human gene symbols, whatever the organism studied; row order is not kept.

Column: 41392_2023_1403_MOESM1_ESM.docx-1-Molecular_Classification
Caption: above 315 genes as SYK, THBD, RAPGEF5, and MUC1 (Fig. 1b and Supplementary Fig. **S1a-c**)  Supplementary manuscript
Genes (6): EGFR NRAS ALK MET RET KRAS

Column: 41392_2023_1403_MOESM1_ESM.docx-6-Gene
Caption: above 315 genes as SYK, THBD, RAPGEF5, and MUC1 (Fig. 1b and Supplementary Fig. **S1a-c**)  Supplementary manuscript
Genes (14): ACTB CDH1 EPCAM SYK FOSL1 FN1 CCN2 BIK SNAI2 CDH2 SP1 VIM ZEB1 SNAI1
